Paper: PMC10641312
Source: Rummagene, which extracts columns of genes from supplementary tables. Genes are given as human symbols even where the study used another organism, and not in the table's order.

Column: Table_1.xlsx-Table_S7-Unnamed_1; Table_1.xlsx-Table_S7-Unnamed_2; Table_1.xlsx-Table_S9-Unnamed_1; Table_1.xlsx-Table_S9-Unnamed_2
Caption: maintained in a humidified atmosphere (5% CO2) at 37°C and cultured as described in **Supplementary Table S1**  Click here for additional data file
Genes (10): CCNE1, CDKN2A, FBXL5, GSN, NUP155, PPP1R3C, RAB31, SPDL1, TAGLN2, TIMM17A
